Paper: PMC8942693
Source: Rummagene, which extracts columns of genes from supplementary tables. Genes are given as human symbols even where the study used another organism, and not in the table's order.

Column: GR2022-5401106.nxml--Gene
Caption: (TSPYL5) (HR: 1.034; 95% CI: 1.007–1.061; p=0.013) were independent risk factors of EC pathogenesis (**Table 1**)  Univariate/multivariate cox regression analysis for hub genesHRTPX2TSPYL5CENPFASPMDLGAP5CDC20KIF20ANCAPG2CCNB2PBKPTTG1MELKARMCX1ECT2CEP55BIRC5CDO1SFNRRM2TOP2AENPP2MMP12CYP1B1TCEAL2
Genes (25): CDO1, NCAPG2, DLGAP5, SFN, CDC20, ARMCX1, PTTG1, BIRC5, CEP55, TCEAL2, ASPM, MMP12, ECT2, TPX2, TSPYL5, HR, CYP1B1, KIF20A, TOP2A, CCNB2, MELK, RRM2, ENPP2, PBK, CENPF
